Paper: PMC12125190
Source: Rummagene, which extracts columns of genes from supplementary tables. Genes are given as human symbols even where the study used another organism, and not in the table's order.

Column: 42003_2025_8262_MOESM1_ESM.pdf-1-Antigen
Genes (8): BCL11B, EMX1, GLI3, MAP2, SATB2, SOX2, TTR, UBE3A
